Paper: PMC8926211
Gene lists read by software from the paper's tables and supplementary files (Rummagene). Names were converted to human gene symbols, whatever the organism studied; row order is not kept.

Column: pone.0265069.s001.tsv--node1
Caption: of Interacting Networks Genes (STRING). We used cytoscape software 3.8.2. to refine the network (**S1 Data**)  Protein–protein interaction (PPI) networks data.(TSV)  Click here for additional data file
Genes (9): CHST4 MUC1 MUC16 MUC17 MUC21 MUC3A MUC4 MUC5AC MUC6

Column: pone.0265069.s001.tsv--node2
Genes (10): MUC1 MUC16 MUC17 MUC21 MUC3A MUC4 MUC5AC MUC6 MUCL1 NTAN1
